Source: Rummagene, which extracts columns of genes from supplementary tables. Genes are given as human symbols even where the study used another organism, and not in the table's order.

Genes (709): PGM3, AFG2A, RCN2, DUT, ARFIP2, NSFL1C, SH3PXD2B, PSMB4, CALD1, BLOC1S5, RPN2, RAB10, IDH1, HDAC2, RPS3, STAM2, RGL4, MAP1A, CNOT1, ATP5F1B, CLTC, CSRP2, USP9Y, IQSEC1, COL6A2, DYNC1H1, USP16, PSMD14, OLA1, STRAP, ENO1, SEC61B, PABPC1, UMPS, TOLLIP, PTBP1, PPIB, COPS3, IDH2, LMO7, PDPK1, RAB41, ANXA6, CWF19L1, PSMD6, TRIM25, UBE2K, MLEC, ARPC2, YWHAQ, HPRT1, ACO2, UNC45A, AP3M1, PTPN12, PPP6R3, OTUD4, TM9SF2, TOM1L2, VAMP3, NAPG, CSNK2A1, SLIRP, MIF, GULP1, RPL26L1, PTPRD, ARIH1, COPS4, ACSL1, TKTL1, YARS1, DYNC1I2, ANKFY1, WDR26, SEC24B, EIF4A2, HOOK3, NAA15, UBE2L6, PSMA3, PREX1, KPNA1, C1QBP, CTTN, USP7, EIF3D, DEF6, GPI, CDC42EP1, PPP1CC, FLNB, ARL8B, CDK1, SCCPDH, LARP1, IFI35, SMAP1, STAM, USP14, FAP, DNAJA2, ARHGEF17, ELMO2, AARS1, INPP5F, RAB14, CDC37, SAR1B, NUDT16L1, UBE2L3, PDCD6IP, SAR1A, SLC7A5, LAMB4, STAT3, AP2B1, S100A4, CKAP5, BAG3, HDLBP, TMEM43, RAB1B, QSOX2, DDX3X, SQSTM1, AFG3L2, PPA1, XRN1, CAP1, PLK1, ATP1A1, RUVBL1, NMT2, LRRC32, RBM3, REL, SEC24D, BABAM1, SRPRB, FBLN1, PGM2, RPL32, LRPPRC, CPNE1, ALDH18A1, BCAR3, TXNRD1, GLUD2, PPP6R2, ATP2B4, RSU1, NOB1, SRSF3, HSD17B12, UBE2U, LASP1, EIF4G2, POSTN, GIGYF2, NAXE, LPP, COPG2, NANS, TANC1, RICTOR, LMNA, EIF5A2, EIF4H, B9D2, ABRAXAS2, S100A6, STIM1, AASS, IQGAP3, PBXIP1, SHC1, GCN1, USP34, DARS1, EIF3A, PSMC1, UBQLN4, ANGPTL2, RANBP3, TPD52L2, ITGB1, GDI1, SCARB2, UGDH, TXNDC5, VIM, CARS1, RPL24, JMJD1C, EPRS1, CLASP1, SKP1, ARCN1, EEF1D, ROCK2, EIF5, ILK, LGMN, NFS1, XPO1, CSNK2B, COPB1, LSS, ITCH, ARL11, TERT, DPYSL3, LDHB, ACADSB, OSBPL11, HERC4, ANXA2, LDHA, ITGB5, PPM1E, STIM2, RTN4, S100A10, VAPB, CBLB, ZYX, TXN, DOHH, CNOT12, DDB1, SYNE2, CSE1L, NAP1L1, ATIC, NPM3, KHSRP, SLK, PSMC3, SMOC2, SH3GL3, SNX9, EIF2AK2, EIF5A, PRDX3, CANX, ANKRD17, PSMA2, TNS1, NCOR2, PPP2R2A, UNC80, FAF2, TLN1, HEATR5A, TPT1, SLC27A4, RPS19, TARS1, NCKAP1, ANXA1, AGAP3, TMX4, PAPSS1, ACAT1, LRBA, TWF2, DTX3L, PSMB1, NFATC3, CNN3, ARPP21, HTRA2, PCNA, ANXA5, ALDOC, DENND2B, UBE3A, P4HB, TBK1, PRDX4, PRRC2C, PUS3, RANBP6, SFPQ, SRP72, DENND4A, SH3GL1, PSPC1, PSME3, MCM4, GFPT1, PSMA5, PSMA1, PSMA4, VAC14, CCT7, IGSF9, PSMD13, USP5, ALG5, KPNB1, PLS3, DLGAP5, FN1, ITGA6, TCP1, RAF1, TACC3, PSMC6, STAU2, PDLIM7, TAX1BP1, ATP5F1C, PGK2, FERMT2, ARL6IP5, TFRC, SEPSECS, CNN2, YWHAH, ERP44, RARS1, ROCK1, GAB2, PFN2, RAB31, NACAD, PRLR, SIVA1, FASN, TMA16, MSH6, RELL1, RAB5C, BRCC3, MCM5, HGS, TRANK1, ANKLE2, BRCA2, TRIM47, STX17, NPEPPS, SORBS1, PPM1G, CAND1, USP24, USP19, EP400, CNBP, TOM1, USH2A, PICALM, RAB21, RIN3, NACA, PLXDC2, KIF5B, USP47, ATP5PO, AIMP2, RAB18, IPO9, PCSK6, SPATS2, SEC23IP, EIF3L, DOCK1, ZC3H7A, TES, YWHAG, USP18, YBX3, DHRS7, ERGIC1, GLI2, DTYMK, MOGS, RIOK3, TPP2, EIF3F, CSTB, RAN, FTH1, GORASP2, BTF3L4, DDX1, IARS1, PDIA3, PKLR, EIF3K, SEC23A, COPE, SASH1, PARVB, ATP2A2, RPS10, SRXN1, PARP9, SDR16C5, MYD88, CALCOCO2, UBR5, SERPINB6, RAB7A, SACM1L, USO1, ANKHD1, SERPINH1, HSD17B10, TNKS2, NAV2, PSMD4, RTN3, PSMC2, MAP4, PDIA6, ATXN2L, RANBP10, NOTCH2, CDS2, CAPRIN1, AGAP1, AHSA1, XPOT, GID8, SEC61A1, API5, STAT1, CPSF6, ARHGAP17, MAP1S, ZNF346, ZNF622, GPX4, MIOS, PRDX6, KIF1B, OPTN, HK1, EIF2S1, TPM3, CTNNA1, GOLT1B, OTUB1, RPS16, CCT6A, LMF2, PRRX1, PARP4, CDC42, PGRMC2, YWHAE, AIMP1, UGGT1, CCT2, RRN3, LIPA, USP15, EZR, DDOST, ZNF598, UGT2A1, PSMD11, CA5A, SMG1, SLC25A3, GCDH, ZNF207, DPM1, NUDT21, CUL2, CAMK2D, PIK3C2A, PRPS1L1, OASL, PRPSAP2, NLGN1, NEK9, FARSA, NONO, CSRP1, TMX3, THNSL2, RECK, YBX1, CEP170, DRG1, MRPL12, THBS1, PTGES2, LPCAT2, MAPK3, WDR77, RPS14, LSM14A, DNAJA1, HECTD1, RAB34, ACTR1A, FAM120C, SLIT1, MAP2K3, UPF1, RAB5B, ITGAV, UBE2O, PIP4K2A, CCT8, EIF3I, USP10, PDLIM5, COXFA4, PSMB5, MMS19, PRKACB, AS3MT, COL6A1, ANLN, EGLN1, RAB11B, ARF5, COLEC10, SLC25A6, DNAJB11, SMG5, CUL4B, MAPRE1, RPL3, SNX8, VCL, AHNAK2, MTOR, PSMC5, FBXO44, RFTN2, PSMB3, PSMA6, GMPS, DNM1L, DDX17, NPEPL1, MAEA, RAP1B, RACK1, GAPDH, RPN1, GSN, ARL1, RTCB, AAMP, COPB2, TRIP12, NIBAN2, GFPT2, DTX2, FHL3, CDC42EP4, PSMD7, BIRC6, CNP, PARG, EIF4G3, PFKP, ARF1, MBNL1, EPHA5, ABCE1, SMC3, AURKB, CAPN2, EIF1B, SYNCRIP, COPA, ARF4, PXN, HELZ2, TPD52, SSB, LRCH3, PATL1, IGFBP4, TPM4, GLRX3, ESYT2, LRRC59, MAP1B, PARP14, PSMD1, MCMBP, PPP2CA, EIF3E, PPP3CA, YWHAB, PRDX1, SELENOF, XPO5, PTCD3, CKAP4, ASNS, COL6A3, HECTD4, SLC25A11, LARS1, NEK7, LTN1, CAST, PRKAA1, PGRMC1, CD99L2, PPFIA1, PSMD3, CCT5, TXNRD3, IPO7, DNAJC10, NFKB1, SEC22B, SERBP1, PGAM1, CARM1, EIF4G1, FAM184A, TRAFD1, COPS8, ZC3H15, XDH, ACSL6, LIMS2, RAB3B, UBE2M, ANKRD13A, NUCLEOLIN, CCDC50, EPHA2, SEC24C, BCAT1, IGF2BP1, DLGAP4, NPM1, LARP4, UBE2E3, GSK3A, RRM2, GPD2, SYNPO, RAB2A, PPEF1, ARF6, RNH1, TNK2, KPNA4, UBE3B, PDXK, SEC13, HMOX1, PPIA, U2AF1, ZNFX1, SEC31A, RAB3GAP1, PSMD12, CDCA3, TMEM33, RAD23B, CIAPIN1, SSR1, SLCO1B1, GLRA1, CUL1, DOCK7, UGGT2, YWHAZ, ACP1, KLC2, MMP2, EIF3M, SNRPA1, EIF3B, DNAJA3, STAB2, TPP1, CTNNB1, UBE2V1, U2AF2, CTSB, ACLY, ANP32B, KDELR3, ASPH, MOB4, DCHS1, LIMD1, MCM3, DSTN, EIF2S3, SFXN3, IFIT5, SRP54, USP3, HADHA, SH3PXD2A, SLC13A2, EIF3G, PSMA7, SEC31B, PRMT3, TRAPPC8
Column: DataSheet_2.xlsx-Pegan-20210425-GgOASL-IP-Eluate-Gene
Caption: Click here for additional data file

Paper: PMC8764230
